Paper: PMC11794695 (part 1 of 2)
Gene lists read by software from the paper's tables and supplementary files (Rummagene). Names were converted to human gene symbols, whatever the organism studied; row order is not kept.

Column: 41536_2024_Article_382.nxml-Table_2-Unnamed_0
Genes (11): STAT2 NFKB2 RELA KLF13 SOX4 NFKB1 IRF1 RELB IRF3 CEBPD REL

Column: 41536_2024_382_MOESM1_ESM.pdf-1-Protein
Genes (43): IFI30 CXCL8 RARRES1 CTSS CCL5 PSMB9 LAMA2 SOD2 SLIT2 RPL27 DYNC1H1 SLC1A5 GBA1 STAT1 MFAP4 MDK MYL3 GBP1 SECTM1 ALDOB IL4I1 CTSC CXCL16 KLK10 ICAM1 SDCBP LAP3 CXCL10 IL18BP APOC3 HNRNPK C2 CX3CL1 RPL30 PSMB8 CXCL9 CXCL11 HLA-B ISG15 XYLT1 SERPINB1 SCRG1 C4B

Column: 41536_2024_382_MOESM2_ESM.xlsx-Resting_total_proteins-ProteinID
Genes (690): PRELP MANBA RPS21 TPI1 ACTG1 TIMP2 EEF2 FSTL1 BASP1 RAD23B EEF1A1 PLAUR HMGB1 LRP1 LTBP3 MAPK1 VCAM1 SPTBN1 MYDGF IGFBP6 PSAT1 PLEC CPA4 UBE2N UBE2D3 HAPLN3 RPS3 TWF2 COMP SPTAN1 IGFBP4 PGAM1 SRPX2 P4HB PRNP FBN1 H2AC14 IGFBP7 GOLM1 HTRA1 CYCS CNN3 CPE AXL PRG4 PTMA NSFL1C JPT1 TGM2 TGFB2 ANXA5 MAPDA IL6 YBX1 PSMA5 GINM1 CCT7 ANXA2 SERPING1 GPC1 LGALS3BP ELOC NME1 ENO2 LTBP1 EFEMP1 LRRC4 HDLBP LMNA MYL9 LUM PGLS TALDO1 AKR1B1 RBBP4 STIP1 PCNA KATNAL2 PDGFC COPG1 CDH11 CALD1 MATR3 NID1 YWHAZ TAGLN2 NUCB2 SFRP4 MXRA5 C3 CLIC4 PSMB2 HLA-C CLEC3B CCT2 CORO1B ACTB NUTF2 BSG TUBB RNASE4 ACLY HNRNPC LOX RPSA PARK7 SRPX CHID1 MYL6 COL4A1 NPR3 FH SLC3A2 NUDC RPL10A PGM1 RPS27A CST1 PSMB7 KRT18 PLOD1 ITGB1 UCHL3 H2BC12L CORO1C OAF SCG2 COPB2 CLEC11A SEC22B DBN1 BCAT1 SOD1 APP CXCL12 DKK3 CTSB UGP2 GRB2 CALR S100A11 SMOC1 CAVIN1 FBLN1 TBCA SUMO3 ILF3 GREM1 RBP4 HSP90B1 ECM1 CLTB FAM3C CAPN1 LAMB1 RPS28 PDIA3 INHBA TPM3 ARPC4 ARPC2 ENPP2 ERH CBR1 SERPINB6 AK1 CST2 CAPZA1 CAP1 COL4A2 PLTP PRR12 USP5 CFH TXN GDI1 CDH2 EZR PPP2R1A DYNLL1 CLU RACK1 DSTN IGFBP5 PSMB1 FNDC1 COL15A1 SCRG1 RCN3 CDH13 PCOLCE PTGDS LOXL2 P3H1 CCL2 KHDRBS1 EDIL3 TAX1BP3 CD44 GDI2 TLN1 AKAP12 UBE2V1 GLRX3 RCN1 GDF6 CTHRC1 IPO5 FSTL3 C1R SH3BGRL OTUB1 CFD CLSTN2 XG CXCL1 POSTN PLOD3 S100A4 THBS1 CFB ATP6AP2 ARHGDIA CTTN RPS12 SPON2 PVR PPP1R18 MAP4 SFPQ TXNRD1 DCD NARS1 HINT1 HSP90AA1 CALU NBL1 GGH ACTN4 AGRN MMP2 AMIGO2 SPARC NOTCH3 TNXB PENK SPP1 COL14A1 TFPI COL18A1 CCN1 PLS3 CLTC PREX1 CALM2 TF LAMA5 PAWR LMNB1 ABI3BP PRPF40A MAN1A1 HSPA4 VEGFC ACAN GLRX CHI3L1 FABP5 TUBA1A CSTB UBE2L3 TGFB1 FBN2 GPC6 PSMA4 LDHA HNRNPK MMP1 SUGT1 RPLP1 TPM4 ALDOA TPD52L2 CROCC DYNC1I2 LIMS1 TMSB10 MYL3 GMFB PRDX5 CSPG4 TPM2 COPA USO1 PSAP COL12A1 CAPG EPRS1 FKBP4 YWHAQ TIMP3 LAMB2 CCN2 SFRP1 COL6A1 CYTL1 MSN REXO2 CNBP INS LDHB EIF4H VIM IGFBP2 MATN2 COTL1 GPI MDH2 MYH9 FN1 EXT1 COL6A3 ADAMTSL1 ILF2 PDLIM7 BTD C1QBP PEA15 TAGLN PTBP1 CHORDC1 TFPI2 FERMT2 SCUBE3 EIF4A1 PRKDC CNPY2 NRP2 STMN1 RAB6A DDX39B LAMC2 AHNAK MTPN PAMR1 SBDS GDF15 ACTN1 H1-4 EIF6 NEO1 S100A6 MCAM FSCN1 CAMSAP3 ITGA5 VCP CCT8 SEMA7A HSPA9 NPM1 AHCY CAPN2 RAB1A ARHGAP1 YWHAG ISLR MYH10 SPOCK1 RPLP2 FLRT2 RPL12 ADAM9 TGFBI TXNDC5 CCT6A STC2 EIF2S1 MFAP5 SDF4 CFI BMP1 GRN MYL12B EEF1D HSPA1A ANGPTL4 HSPA6 ARPC5 PDLIM5 NEGR1 ITM2B CAND1 EFEMP2 TIMP1 ATP6AP1 COL1A2 EXT2 FKBP3 ACTR2 SND1 DBI PRKCSH RARRES1 LTBP2 BGN SDCBP MFGE8 FUCA2 EIF1 FLNA PCOLCE2 DPYSL2 PRDX1 ARF3 ANXA1 FKBP1A HSPB1 EMILIN1 PSMA6 IGLL5 HSP90AB1 FLT1 PRDX3 VCAN CCDC80 CPQ QPCT YARS1 CSF1 DSG2 CST3 FLNB PSG5 CD59 ALYREF TNC PAPPA SERPINH1 PEPD YWHAB MARCKS CLSTN1 NTM TPM1 DDT IGF2 MXRA8 ANP32B TCP1 ACP1 HSPE1 RPLP0 RSU1 CD81 IGF2R YWHAE HNRNPA1 GNG12 EEF1G LAMA4 THY1 TUBB3 MDK COL5A2 OLFML3 MINPP1 CRIP2 CRABP2 PXDN SERBP1 ACTC1 SSC5D PRSS23 CAST PSMB4 FMOD SLC1A5 PGD SULF2 PFN1 CRLF1 CLIC1 MRC2 PDIA6 PTMS HDGF GOT2 B2M DKK1 CTSZ CFL2 VASN S100A13 C1S MEGF6 SEMA3C HNRNPA2B1 COL11A1 AARS1 PPIC TRIM28 TMSB4X NME1-NME2 RAN ITIH4 HARS1 B4GALT1 PSMA7 NIBAN2 PSMA1 COL2A1 UBE2K LAMA2 DSC3 HPX RPS8 SERPINE2 C12orf42 GLO1 NUCLEOLIN ALCAM NEXN MIF HAPLN1 TUBA1B COL1A1 PLIN3 PRDX2 GALNT2 AEBP1 JAG1 WARS1 EIF5A UCHL1 CSRP2 KPNB1 CMPK1 NT5E PCBP1 RBMX NPC2 HSPA8 HDGFL2 VEGFA PRSS3 COL5A1 TBCB CAPZB SRGN ADM MFAP2 SEC23A HNRNPD CD248 PDCD6IP NACA PCDHGC3 RPL5 PROCR MAPRE1 NPEPPS PKM NUCB1 PFDN2 HNRNPM CCT3 FHL1 WDR1 HNRNPAB FASN PEBP1 VCL PI16 MASP1 ARPC3 DCN JUP ITGBL1 CDC37 ABRACL RPL18 TINAGL1 CDH6 EIF4EBP1 QSOX1 PFN2 RRBP1 THBS2 TXNDC17 HMGA2 RPS5 ACTR3 DAG1 HMGA1 HSPA5 FKBP10 COL3A1 SERPINE1 SYNCRIP TKT PARVA CAPNS1 PGK1 GAPDH THBS3 FLNC COL6A2 LGALS1 PPIB GSTP1 NEDD8 CSRP1 ENO1 MAP1B PRDX6 RTN4 HSPD1 RNH1 GSTO1 CXCL8 AP2B1 SRP9 ISG15 XYLT1 H4C1 MFAP4 SH3BGRL3 SDC2 SNED1 MDH1 TPT1 CFL1 NES GSN PLD3 SVEP1 LTA4H HBB UBA1 NID2 PTK7 DENR EPB41L3 IQGAP1 LAMC1 PTX3 HEXA FST LMAN2 VAT1 CCT4 GALNT5 LASP1 SERPINB7 PCBP2 RPL4 MTAP PPIA PCDH10 FBLN2 FAT1 NRP1 PHGDH ARCN1 BOLA2 HSPG2 MOXD1 MAN2A1 PTGFRN CTSD SDC1 CNN2 PDLIM1 SULF1 PABPC1 ZYX CNN1 PHPT1 COL5A3 WNT5A HP YWHAH ATP5F1B SERPINF1 PLOD2 EEF1B2 DYNLRB1 APEX1 IGFBP3

Column: 41536_2024_382_MOESM2_ESM.xlsx-Resting_secreted_proteins-ProteinID
Genes (494): PGD GSTO1 CFL2 CAPZB COMP IGLL5 SH3BGRL3 UBA1 SFRP4 CD44 CYTL1 DCD PLEC PSMA1 CD81 SPOCK1 CSRP1 C1S YWHAB CCT8 LTA4H LDHB P3H1 CALR CMPK1 EXT2 BTD COL6A2 ABI3BP COL6A3 SLC1A5 ISLR CXCL12 FSTL3 PDIA6 ENO2 CLIC1 COL15A1 WDR1 AK1 CSF1 CAP1 CROCC PKM MTAP ATP6AP2 NID2 MXRA5 HSPA5 UBE2V1 CFL1 FMOD PPIB EMILIN1 S100A6 ANXA5 FUCA2 RPS5 CFI TGFB1 HMGB1 PLTP SULF1 RAN RPSA UBE2D3 HSP90AA1 HSPA9 COL18A1 LOXL2 PLOD1 CAPZA1 ANGPTL4 SSC5D SCRG1 SEMA3C HSP90B1 IGFBP7 ANP32B HPX LAMC1 EEF1A1 CBR1 YWHAG NACA CORO1B SH3BGRL FAM3C PGLS GDI2 MAN2A1 PCOLCE TF PDIA3 GREM1 GPC1 TPM3 VCL PRELP PSMA4 MATN2 HSPE1 BSG PSAT1 HNRNPA2B1 CST2 MYL6 FBLN1 PDCD6IP ACP1 CRLF1 NARS1 S100A4 MSN PXDN RAB6A FSCN1 PCNA ACTG1 PTBP1 EEF2 HSPA4 TNXB COL14A1 HLA-C GDF6 YARS1 ACTN1 PSMB1 MCAM CTSD SPON2 LGALS3BP TLN1 GRN ARHGAP1 INHBA ENO1 CAPN1 AXL TXNDC5 GAPDH JUP HDLBP PTGDS EFEMP2 GOLM1 IGFBP6 THY1 PEPD RPLP2 CD59 LTBP3 SPARC PTX3 RARRES1 SRPX2 SPP1 FLT1 DPYSL2 SULF2 DKK1 LMAN2 PPP2R1A DKK3 CTHRC1 YWHAH PHGDH NPR3 TGM2 HSPA6 PSAP MXRA8 IGF2R CAPNS1 CFD HBB CLIC4 TFPI2 VEGFA NUCB2 ITM2B PGAM1 HEXA TWF2 PRDX2 MARCKS SDCBP RPS27A AKR1B1 LDHA TXN MINPP1 CCT2 INS C3 CAPG EIF6 IGFBP4 APP COL1A2 AEBP1 PPIC DCN SERBP1 SERPINE1 TPT1 GSTP1 ATP6AP1 QSOX1 ADAM9 TUBB FSTL1 MASP1 PRDX1 ACTR3 ALYREF PI16 COL5A1 NIBAN2 FASN MFGE8 PAPPA C1R COL5A3 LAMB2 PFN1 MYH9 COPA COL1A1 CCT3 NID1 C12orf42 CCL2 ANXA1 CLU COL11A1 ACTC1 CCT6A PLOD3 PGK1 THBS1 NBL1 PROCR VAT1 PSMA6 C1QBP LAMB1 SERPINF1 CSTB RPS8 GNG12 HSP90AB1 SERPING1 KPNB1 DSTN PSMA5 ACTR2 IGFBP2 CST1 SND1 PLOD2 CD248 PRSS23 LTBP2 ALCAM NUCLEOLIN CHI3L1 HSPB1 TNC SDC1 OTUB1 B2M MDH2 SVEP1 IL6 S100A11 NT5E WARS1 IGFBP5 COL6A1 BGN STMN1 CXCL8 CLEC3B YWHAQ LAMA5 SERPINB6 HNRNPC HSPG2 H2AC14 PSMB2 BMP1 CTSZ MMP2 GSN IGF2 VCAM1 CCN2 ARPC5 DBI MFAP4 TIMP1 TPI1 ENPP2 WNT5A SCG2 LAMC2 EEF1G UBE2N PPIA NUCB1 AHNAK CPQ CCT4 ITIH4 TGFBI RPL4 RBP4 YWHAZ FLRT2 RPL5 ALDOA RNH1 SDF4 MYL12B TKT COL5A2 CFH LAMA4 NME1 RPL12 ARF3 COL4A2 ADM TGFB2 HDGF PRDX6 RPS28 GDF15 TXNDC17 TUBB3 NPC2 MDH1 CTSB H2BC12L COTL1 VIM PARK7 H4C1 GLRX RAB1A DDT LOX RPLP0 ATP5F1B TUBA1A LGALS1 COL3A1 SOD1 CRABP2 COL2A1 XYLT1 CPE MAN1A1 TINAGL1 NRP1 ECM1 S100A13 NPEPPS DSG2 ACTB CAND1 QPCT LUM PLD3 FLNA TAGLN2 ARPC4 FBN1 GOT2 BASP1 UGP2 FH RSU1 PHPT1 FST EIF4A1 CFB HSPD1 AHCY P4HB B4GALT1 PRDX5 ARPC2 PFN2 FLNB RPL10A PDGFC CXCL5 CDH11 TXNRD1 CDC37 SEMA7A ANXA2 CHID1 IQGAP1 AARS1 FN1 RBMX HSPA8 MYH10 CSPG4 CXCL1 PRSS3 FKBP4 SERPINH1 GGH SPTBN1 COL4A1 PCBP1 HNRNPK EIF2S1 FABP5 KRT18 PGM1 ACLY YBX1 ACTN4 CDH13 TALDO1 SPTAN1 EDIL3 IGFBP3 PEBP1 VCP STC2 MIF ITGB1 ARHGDIA RNASE4 YWHAE PVR CLEC11A HP SLC3A2 RACK1 GPC6 SFRP1 HNRNPM HSPA1A HINT1 CAPN2 GLO1 MOXD1 DAG1 HAPLN3 SRGN FAT1 SCUBE3 VCAN SERPINE2 CLTC COL12A1 EFEMP1 TAX1BP3 POSTN PSMA7 GPI NME1-NME2 CCT7 PSMB4 VASN PCBP2 HNRNPA1 TCP1 TIMP2 EZR TFPI RPS3 SERPINB7 CPA4 AGRN GRB2 NEDD8 TPM4 PABPC1 ARPC3 TIMP3 NUTF2 CST3 HTRA1 VEGFC PRNP

Column: 41536_2024_382_MOESM2_ESM.xlsx-Licensed_total_proteins-ProteinID
Genes (1084): ADM SERPINB2 PSMD11 PTN IPO5 PLEC CORO1C PSMB9 MFGE8 PPIL1 TUBB2A CCT4 PLAU ACTN4 RPL27A PTMS PSMB7 TWF2 NID2 CLTC UFM1 LIMS1 HPRT1 YWHAE CCL5 VCAN SUMO3 MFAP2 ARPC4 ITGBL1 CSF1 PDLIM1 PSMA1 PGM3 G6PD PDCD5 GREM1 DDX1 CASP3 CRK FAU COL3A1 COL11A1 PSME1 CFL1 USP5 CD109 OLFML2B UGDH HGS THOP1 EIF4EBP1 SRPX2 PPP1R18 STMN1 TUBB3 DDX17 GOT1 DSG2 YWHAQ THBS1 MIF HLA-B TPM1 CCT8 EHD4 MANF LTA4H MTPN CSPG4 CROCC RANBP17 CAPZA1 NSFL1C TMPO GLRX3 HNRNPK EIF3L PNP VIM HAPLN1 PTPRK FNDC1 NEDD8 NUDC KHDRBS1 VEGFC DYNLRB1 RPS28 THY1 PFN2 UCHL1 CPPED1 ITGA5 RPS10 HEXA PREP CKAP4 AKR1B1 IFIT1 KATNAL2 C11orf68 OPTN HLA-C CLIC4 PDGFRB DSP POSTN FBLN1 EIF3F HSP90AA1 HNRNPU EEF1G GSPT1 PDIA3 VAT1 TIMP2 LRP1 PDXK MAN1A1 OGFR DDX6 GSTO1 HAPLN3 HNRNPM AEBP1 ANGPTL4 PML CHRD RPS11 ACO2 FKBP3 RUVBL1 SERPINF1 IPO7 DRC8 PDCD1LG2 VMO1 RBMX CRLF1 SDC4 PSMD4 POLR2H OLFML1 SOD1 RPSA NUCLEOLIN HSPH1 IMPA1 SEMA7A MAP1B EIF3J CAPRIN1 CLIC1 GPC1 RPL6 NAMPT VASN USO1 GBP5 SFRP1 SPTBN1 ARF4 ANXA5 NUCB1 SRP14 DPP3 HEXB PEBP1 FSCN1 NPM1 AHCY LSM5 TES TUBA1B PRPF19 SRSF4 ANP32A CDH11 NMT1 CDH2 CD99 CTNNB1 WNT5A CBR1 VTA1 PRDX1 TALDO1 RPL36 GDF6 RPL7 ANXA1 AARS1 B2M SYNCRIP RAC1 FUCA2 CD59 ATP6AP2 SRPX FBN2 MATN2 IFIT2 ANP32B LAMA1 CTSB PAWR COL5A1 EIF3D PHGDH SLIT2 EIF2S3 SFMBT2 TNPO1 BASP1 RPLP0 ABRACL RPS3 RAB1A MAP4 TXNDC5 AP1B1 TPD52L2 RUVBL2 PSMD3 PSMA4 SHROOM3 SEC22B EFEMP2 FN1 PPP1R14B PARVA LTBP3 GRB2 LGALS3BP MFAP5 H2AC12 SH3BGRL RPL27 RPL10 PCBP2 SPON2 EEF2 PTGES3 G3BP1 PGM1 IDH1 PRDX2 FBLN2 NME1-NME2 PPA1 PPIB TXNRD1 RDX RPL23A PGK1 UGP2 COL12A1 MYL12B COTL1 EIF3C SFN IGF2 TGM2 MATR3 TSN RPL30 PPP1R7 ITIH4 FLNC PITPNB IFIT3 HSPD1 PXDN ISLR HSP90AB1 IFI16 STAT1 CACYBP AKAP12 RPS6 LMAN2 PAFAH1B2 PCDH7 CXCL9 PAFAH1B1 GDF15 XRCC6 PDCD6IP CRIP2 PI16 TGFBI TNFRSF11B P3H1 RPS27A PGLS PSMA3 UBE2L6 ERO1A CHI3L1 IGF2R TTN RSU1 CXCL3 RPL13 RAI14 RPS13 RHOC TUBB8 NASP CDC42 PSMA7 CX3CL1 HSPA5 FSTL3 HSPE1 NECTIN2 PSMD12 RPL10A MYH9 PCNA VPS35 LMNB1 ZYX PPP1CA ST13 DYNC1LI2 DYNLL2 SDF4 LTBP1 TGFB2 NIT2 ACTR3 SUMO1 ETF1 GALNT2 PSMB5 CLSTN1 RPL19 OTUB1 STX12 BZW1 PALM2AKAP2 PGD APEX1 COPZ1 ARHGAP1 ADH5 MAPK1 SERPINH1 PA2G4 IDE CTHRC1 LOXL3 NRP2 BCAT1 MARCKS NUTF2 CD14 RHOBTB3 RPS15A SORD NPTX1 CNPY2 CFB GINM1 ILF3 BCAP31 HP RPS17 ARHGDIA TBCB EIF3G RNH1 ACTN1 THBS2 CLTA LTBP2 HSPB1 CKB CS DDT TUBA1A BLVRA LRRC4 PTBP1 EDF1 TAGLN CNDP2 CA12 PFN1 MMP1 PFDN5 CTSL FUBP1 EZR HSPA1A COL6A2 PKM AP2A1 MDH2 PTGDS COMP FDPS ARPC1B BOLA2 CCL2 EEF1D MET LGALS9 RNF213 PSME2 HPX JUP ADSS2 RPS2 EIF4G1 KLK10 H2AC18 XIRP1 MVP EIF6 RPS18 YWHAZ CYCS PPIC MT1E PDIA6 ACTC1 LMNA TXNL1 MAMDC2 KARS1 CDC37 GLRX CST3 RPS14 UBE2V2 VPS26A MDH1 GALNT1 DSTN COPB2 RPS9 HSPA6 CTSD CLEC11A COPA CXCL12 HLA-A LUM NT5E SERPINE1 SERPING1 KLC1 KRT18 ACLY CFL2 PCOLCE CTSZ TARS1 PCOLCE2 TMSB10 IDO1 GBP1 DLD RARS1 CSRP1 ATP8B4 PEPD CXCL6 MX1 DYNC1H1 ADAM9 TKT SPOCK1 STRAP RCN1 SAFB UBE2N SSB PROCR GPI RPL24 YBX3 AP2M1 FBN1 PSMD6 STX7 PLXNB2 CLTB NTM COL18A1 ACBD3 NRP1 CXCL1 CCT5 KYNU S100A6 NAGK FAM20A HDGF COPE RAB6A ALCAM CEP170 PLAUR RPS20 LOXL2 RPS21 CPE CCN2 PCBD1 RAD23B U2AF2 CPA4 THBS3 EIF3I EEA1 HSPA9 NHERF2 MCAM PDAP1 RANGAP1 COL14A1 SUB1 GSS GOT2 PAPPA PFDN4 ATG2A NES FMOD OLFML3 RPL18 PRDX5 DCD PSMB8 DKK3 ELOC RPS3A PPP4C MAN2A1 ITGB1 COL2A1 DCN GART BAG3 MAGOH CAPN2 ECM1 KTN1 PSMB10 MRC2 SRSF1 SFPQ SET ACTB CAPNS1 LRRFIP1 ATXN10 SEC13 PABPC1 PPIA CCDC50 L3HYPDH RPL7A PTPN12 MYDGF HECTD3 ACTG1 C1R SUGT1 EIF4B YWHAH CFH FAM53C MARCKSL1 NUCB2 RPS7 HSPA8 ARF3 SHISA5 BPNT1 SH3BGRL3 CNBP CAPZB DHX15 CD44 FKBP10 PRSS3 SF3B4 QDPR LMNB2 RPS23 ATP6V1A CSTB PLTP FHL2 RPS25 CPSF6 HBB MYL6 CFD NRDC TPM4 TBCA UBE2K ERH SULF1 ICAM1 EPRS1 DPYSL3 OAF SHMT2 FLNB CALR ITM2B KPNA4 TIMP1 RAB2A PITPNA PCBP1 CDV3 ATP6AP1 CCT7 CPQ EEF1B2 CXCL10 ARCN1 PSMD14 SERPINB7 COPG1 AKR1A1 RPS8 GOLM1 C1S SOD2 COL1A2 SF3B3 CHORDC1 CTSA SSBP1 UROD COL4A1 PAMR1 GAS6 FSTL1 HNRNPAB PSMB6 ADAMTSL1 ARPC2 GLOD4 EIF4A1 MAP2K5 FERMT2 PSMA5 MSN EIF2S2 JPT1 COL15A1 CARS1 PHPT1 IGFBP4 CAND1 GAPDH MASP1 SERBP1 H4C1 ADPRS ENO1 TF ARPC5 TP53I3 LASP1 CAP2 EIF3A FASN UBE2L3 PSMD13 CBX3 ENO2 SRGN YWHAG PENK PSMA6 ANXA2 CRABP2 EXT1 LOX CXCL16 MMP3 MTAP SGTA ISG20 RPS5 CAST NAP1L1 ISG15 ADAM10 HNRNPD IL4I1 DENR ARPC3 AHNAK SPP1 TAF15 RAB11A HEBP2 TOM1 TRIM21 STC1 RBM8A STMN2 TFG COL6A3 SSC5D PDIA4 TAGLN2 MYOF IGFBP6 DUT LGALS1 PRMT1 C4A RACK1 PSMA2 PSMC3 SPTAN1 S100A11 HMGA1 TXNDC17 GDI1 FAM3C HMGA2 NARS1 TPI1 ACAA2 BGN RPS16 AP1G1 NOTCH2 PLOD2 NAPA ENPP2 GMFB DDX39B PCMT1 UBE2V1 OLA1 F10 XRCC5 KIF5B REXO2 NQO1 RPL11 WDR1 RPL14 CD38 S100A10 NANS CCT6A COL6A1 TUBB4B EEF1A1 PLIN3 DSG1 PLS3 RPL12 GLO1 PVR AHSA1 IGFBP3 HNRNPA3 PSMB1 DAG1 QSOX1 NPEPPS RPL22 GRN PM20D1 SLTM PRDX3 RPS4X HDGFL2 TXN NME1 COPS3 RANBP1 P4HB HARS1 ALDOA RCN3 MTCL1 HSBP1 SCG2 APEH RPL15 SRP9 DPYSL2 CTSC AGRN SERPINB6 IGLL5 IGFBP2 LAMB2 TNFAIP6 APP CTNNA1 RRBP1 ILF2 RPL13A CCT2 PPP1R12A EIF3B STIP1 CRIM1 CNN2 CCN1 LRRC15 RPS12 EIF4H RPLP2 PLAT H1-5 VCP ACOT7 FKBP1A PLOD3 NID1 SKP1 GBE1 VCL CAPG TPM2 ATP5F1B HNRNPA2B1 CAVIN1 PYGB PSMB3 EXT2 AK2 YWHAB CCT3 PTX3 PFKP C2 COL5A2 HMGB2 PPP2CA RPS26 RAN CAPZA2 MMP2 PPP2R1A KPNB1 IL6 HSP90B1 NACA SARNP UBA1 OLFM1 SCUBE3 MAT2A FST COL1A1 VAPA RPS27 SEC23A ALDOB CAPN1 LIMA1 RPLP1 H2BC18 DYNLL1 EMILIN1 NUCKS1 NONO MYL3 TFPI MAPRE1 PGAM1 PSAP PSMB2 TGFB1 LAP3 GSN PAICS ACTR2 ATP6V1B2 GNS PSMC6 DBN1 CD81 NIBAN2 PTMA ATP6V1E1 S100A16 APC TLN1 ACTR1A LAMB1 CFAP44 DBI PFDN2 COL4A2 NNMT CTSS MXRA8 TNXB EIF5A ATOX1 CALD1 PRKDC PTK7 CAP1 LAMA4 PSMB4 HINT1 S100A13 APOC3 TFPI2 DCTN2 CMPK1 ADAMTS2 FLNA IFI30 CST2 STXBP5 TYMP BMP1 SDC1 AP2B1 DARS1 ALYREF RAP1B UBE2D3 EFHD2 VCAM1 XPNPEP1 RPL5 TRIM28 GSR RAD23A SERPINB1 AK1 BANF1 MYH10 STC2 IGFBP5 COL7A1 LGMN BSG CSE1L PTPA GSTP1 INS CALU TWF1 NPC2 TPM3 H3C1 PSMC1 RPS19 PSMD2 YBX1 TINAGL1 DKK1 HMGB1 P4HA1 CFI C3 MINPP1 CXCL5 RPL3 TUBB HSPG2 PGM2 DYNC1I2 HNRNPC PRSS23 TMSB4X COPB1 CCDC80 SECTM1 FLT1 IL18BP GNG12 GBP2 TIGAR PSAT1 VBP1 RARRES1 MAP1A C1QBP SPARC RTN4 EIF3M ELOB RBBP4 CLU MANBA TCP1 MYL9 ANPEP EIF2S1 IGFBP7 HTRA1 GBA1 DNPEP TPT1 USP14 TUBB6 MMP9 ACP1 HLA-G DDAH2 AXL XPO1 CXCL11 RBP4 FKBP4 RARRES2 RBM38 PLOD1 ESM1 HNRNPA1 PSMC2 CALM2 LDHA PDLIM5 EPB41L3 CYRIB ARPC1A LAMA5 KHSRP CXCL8 CD248 PPP2R2A SIL1 CELSR1 UCHL3 LDHB ABI3BP EFEMP1 PDLIM7 TNC PSMD7 IQGAP1 VNN1 MDK LAMC1 CCDC25 PRKCSH CTTN PRDX6 PARK7 SERPINE2 GNB1 GGH ERP29 WARS1 MXRA5 GDI2 GFUS MAP2K1 CLEC3B CORO1B RPL4 PRNP SEC31A SRSF2 HSPA4 PRG4 FABP5 B4GALT1 VEGFA FH ATIC FHL1 SND1 MACF1 H1-4 INHBA

Column: 41536_2024_382_MOESM2_ESM.xlsx-Licensed_secreted_proteins-ProteinID
Genes (725): PPIC MXRA5 IDO1 CACYBP ACLY RARRES2 STX7 SUMO3 CST3 HSPA1A CAPZA1 DKK3 MTAP HEXB HSPG2 HSPH1 SDC4 CD38 PDIA3 SH3BGRL3 COPA RPL11 SEMA7A ICAM1 SPTAN1 TPM3 TNFAIP6 GSS PLOD3 PRSS23 C1S EIF4A1 TUBB2A NANS APOC3 AHNAK TXNRD1 RPS13 PEPD PITPNA BLVRA CTSB GBA1 TUBB AXL CAPN1 HMGB2 CAPZB PPP1R7 WDR1 PGM1 MANF ATP6AP2 IDE COL11A1 NME1-NME2 LDHA HLA-G OTUB1 H4C1 FAU GRB2 SERPINB6 PSME1 RARRES1 NT5E TNXB CSF1 MARCKSL1 TUBB6 CCT7 FMOD CX3CL1 LUM NID2 PTBP1 ARF3 CTSL TINAGL1 ACTB DPYSL3 TALDO1 FBLN1 CHRD NRP1 ANXA5 ARPC5 GNS AEBP1 ATP6V1E1 SPON2 CFI DPYSL2 SIL1 FBN2 RHOBTB3 PTMS PSMA2 ALCAM TARS1 CFL1 PFN2 RPS16 DPP3 VPS35 NUCB1 MTCL1 ANXA1 RPS15A GOLM1 GGH TF STMN1 PPIA GSTP1 CTHRC1 PAFAH1B2 COL4A2 EHD4 GOT2 APC POSTN RACK1 DDT HMGB1 LMAN2 ADAM10 COL7A1 MDH1 PSMA7 NPC2 ACTR3 YWHAH IL6 CFD TFPI2 EZR CD248 AKR1B1 PSMB4 LOXL2 MVP PNP ACP1 MCAM FLT1 RSU1 DSTN CFL2 SERPINF1 HSPA5 SCUBE3 C4A HGS RPLP2 PSMA4 SFN PSMD2 FABP5 SFRP1 ANPEP RPL27 PARK7 CXCL6 ATP5F1B CST2 PRDX2 CCT5 PSMA5 NAMPT PI16 B4GALT1 ACTC1 PPP2R1A MX1 MYH10 GSR PFKP EIF3B IGFBP4 DNPEP RPL23A RPL24 QDPR CDC42 ARPC1B PTPA TNFRSF11B DKK1 LAMA4 CTSZ COL2A1 MXRA8 LDHB EIF2S1 RPS4X CSTB MMP2 WNT5A EEF1A1 USP14 RAN WARS1 RPS8 ATP6V1B2 VTA1 PSMB5 NPEPPS TTN GDF15 CPA4 NME1 IGF2R LAMB1 UBE2V1 HNRNPA1 PRSS3 RPL4 HNRNPM APEH S100A13 DBI IGFBP2 PPP2CA H2AC12 VCAM1 BSG RPL10A CLTC EMILIN1 DARS1 PCNA HLA-B CTSS EEF2 VCP TKT SERBP1 PSMA6 PFN1 ISLR TNPO1 CTSD HPX PSMB3 CAPN2 ENPP2 C3 PDIA4 CAPZA2 PGK1 TFPI MFGE8 VEGFC CORO1B SUB1 CD81 UBA1 ARPC4 HAPLN3 CTSC CDH11 PCOLCE THBS2 CTSA RPL5 PPA1 RPS28 ITM2B NUCB2 NECTIN2 GNB1 CCT4 PSMB9 FAM20A PYGB PRDX1 TLN1 C1QBP RPS25 GREM1 RPS26 RAP1B CPQ UBE2N ENO2 PTN BGN COL3A1 RUVBL2 FNDC1 GPI GLOD4 MAN2A1 TNC HEBP2 PVR YWHAG ADAMTSL1 TCP1 MET NEDD8 COMP KYNU TGFB1 CYCS DCD CALR FKBP4 RHOC DYNC1H1 COL12A1 GLO1 SECTM1 TGM2 CLEC3B MYH9 RPS20 PA2G4 TUBB4B HSPD1 CD14 CD59 PGD ITGA5 HSPB1 CCT6A COL1A2 HSP90AA1 GOT1 CHI3L1 CLIC4 ADM RNH1 CCT2 NAGK MYL12B MYL6 AHSA1 ISG20 CKB SORD AK1 IGLL5 FLNB LAMB2 OLA1 FAM53C ACTG1 GPC1 RPLP0 ACTN4 SSC5D GAPDH FBN1 ISG15 CAP1 RDX AHCY PRDX3 GBP2 CXCL1 RPS5 DAG1 VASN MYOF PSAP PSMA1 SEC13 CDC37 PSMB2 ADAMTS2 ACTR2 ADH5 HSP90AB1 RPL12 VIM HTRA1 HINT1 RAB1A RBP4 C1R CLIC1 ATXN10 SDC1 FH PSMA3 PLXNB2 SPTBN1 CAPNS1 GBP1 ACTN1 CFH LGALS9 CNDP2 ST13 ANGPTL4 PAICS PGLS PROCR DSP HNRNPA2B1 PSMC6 TPM4 PHPT1 GNG12 GDF6 RPS3 PLEC FAM3C FASN STAT1 ARHGDIA YWHAQ S100A11 CBR1 PTGES3 TXNDC17 VAT1 RPS14 PTGDS PML HP SDF4 ATIC P4HB COL14A1 PRDX5 CD109 ALDOB CXCL10 RPS11 DSG2 TGFBI CROCC HNRNPC PDCD5 THY1 MDH2 RAB2A RUVBL1 COTL1 YWHAB RAB6A PDGFRB QSOX1 CPE HLA-C SERPING1 FLNA ITGB1 PRDX6 RPS2 LTBP2 MTPN PLAU IGFBP7 NUCLEOLIN TUBB8 ARPC3 ANP32B INHBA AGRN RPS9 LOX CRK CCT8 GFUS TXNDC5 NUTF2 VEGFA RAC1 SHMT2 PXDN UBE2V2 COL5A2 FSTL1 CCL5 CD44 IDH1 PDIA6 SERPINH1 PSMB6 PGM2 CXCL11 NIT2 IGFBP5 PENK PSMD3 TPI1 IFI16 COL6A2 PSMB1 CKAP4 GART INS SOD2 RPL30 MINPP1 TAGLN2 CXCL3 OLFM1 ECM1 TWF2 CSPG4 EFEMP2 PRNP TIMP1 HNRNPK SRPX2 HPRT1 RPS19 KRT18 IGFBP6 MATN2 AKR1A1 PCBP1 HSPA8 COL1A1 YWHAZ MAPK1 THBS3 TGFB2 KPNB1 ARPC2 NARS1 CRLF1 FUCA2 TRIM21 TXN EIF6 ACOT7 PSAT1 YWHAE COL6A3 APP CAPG PLOD2 FST PHGDH MARCKS PCMT1 PGAM1 CRABP2 PTK7 HSPE1 FSCN1 CXCL12 SERPINB7 GSTO1 GRN CLEC11A RPL22 SND1 TIMP2 PSMD7 HSPA6 ABI3BP H2BC18 RPS18 LGALS3BP TMPO CMPK1 RBMX PPP1CA ATP6V1A AARS1 EEA1 LTBP3 SERPINE2 TOM1 ALYREF YBX1 CXCL5 HDGF CLU NID1 F10 FSTL3 CCL2 PAFAH1B1 CFB EEF1G LGMN ADSS2 IGFBP3 ILF3 SERPINB1 CXCL9 LTA4H HSPA4 PSME2 PCBP2 TUBB3 TPT1 PLTP ALDOA HEXA PCBD1 C2 LGALS1 SPOCK1 COL6A1 NHERF2 S100A6 H2AC18 ARF4 IFIT3 DDAH2 NAPA SULF1 SRGN CXCL8 CSRP1 IL18BP CCT3 EXT2 DCTN2 KARS1 ARPC1A RPS27A MMP9 HSP90B1 GDI2 CXCL16 COL4A1 RPL3 SPARC GSN BASP1 SSBP1 AK2 FN1 SCG2 PPIB CSE1L IGF2 CS ADAM9 IQGAP1 CCN2 UGP2 UBE2D3 PLAT SERPINB2 CTNNB1 ILF2 VCL STC1 EIF2S3 H3C1 SPP1 B2M VMO1 JUP RARS1 ITIH4 RPL14 BCAP31 STC2 HLA-A LAMA5 ATP6AP1 XPNPEP1 EFEMP1 MSN GBE1 HSPA9 ANXA2 PABPC1 IFIT2 NACA RAB11A TUBA1A LAMC1 S100A10 LAP3 LOXL3 G6PD MAN1A1 SERPINE1 PTX3 CAND1 PDXK VCAN PLOD1 GAS6 S100A16 SLIT2 RPSA PDCD6IP PM20D1 COL5A1 COL18A1 GLRX BMP1 MYDGF DCN LRRC15 NIBAN2 SH3BGRL PEBP1 P3H1 ARHGAP1 AP2M1 COL15A1 DUT MMP3 LAMA1 SOD1 IFI30 ACTR1A PAPPA MASP1 EIF3I PKM ENO1 UGDH HBB PSMD12 RPS3A CYRIB THBS1 PSMB8 MIF

Column: 41536_2024_382_MOESM2_ESM.xlsx-Combined_total_proteins-ProteinID
Genes (1080): PLTP CFL2 FAM53C VBP1 MMP3 RPS18 CAPN2 PGLS MAP1A PSMA4 PPP4C S100A6 MDH2 EIF3J DKK3 ST13 LGALS3BP DDX17 COL5A1 RHOC IDO1 LAMA2 UBE2L6 TKT ANXA2 HSPA4 CXCL16 EHD2 CST3 BAG3 HSPA5 ARCN1 KHDRBS1 NACA COL14A1 STC1 IGFBP3 PTX3 CST1 NAPA PPIB SOD2 FMOD PTGDS CST2 C4B RPL24 SDF4 RPS8 HNRNPA1 HSPD1 SPOCK1 AGRN CXCL8 PENK ACBD3 EEF1D PALM2AKAP2 ARPC1A DDT EIF3G STRAP SPP1 MINPP1 MFAP4 MSN UBE2L3 CAP2 FABP5 AHNAK RPL10 PCDHB12 ABI3BP RAC1 PFDN5 LTBP2 S100A13 TPT1 RRBP1 RAD23A GBP2 RPS14 PRDX2 KIF5B MFAP2 PLOD1 CSF1 CRIM1 YWHAE ACOT7 SFN CPPED1 CAPNS1 PSMB9 EIF2S3 DHX15 MTAP EIF1 IGFBP2 AHCY IGFN1 COPB1 LAP3 HSPA6 IFIT3 EIF4G1 CLEC11A PCDHGC3 MYL9 C3 CXCL9 CNN1 APEX1 HMGA2 B2M MATR3 ADPRS BTD EZR SDC2 RPS2 MAPDA TCP1 GRB2 IFI30 FLRT2 HNRNPA3 TGM2 YWHAB TBCB IMPA1 PLOD3 BCAT1 GPC1 GALNT2 TLN1 ZYX COPG1 AP2A1 RAB11A G6PD TMSB4X CS ISG20 ATIC PTMS RPL7A PDXK PAWR CCN1 VAT1 SULF1 SERPINB2 PSMB4 MATN2 IGFBP4 CCL5 PSMC3 NEO1 USP15 NMT1 RPL12 BASP1 GBE1 RARRES1 GDF15 CASP3 MMP1 SND1 SCG2 NPC2 LMNB1 DNPEP VTA1 PDLIM5 HLA-C WDR1 PTMA ACTB DYNLL2 SRSF1 CAPZA1 VEGFA GGH CXCL10 P3H1 RUVBL1 RSU1 H2AC18 EIF3F ANXA1 MAN2A1 RPS21 HLA-B LRRFIP1 SVEP1 GDI2 STIP1 CACYBP DPYSL3 RPS3A FUCA2 GSN PITPNB EIF4H SPARC UBE2N CLIC4 TPI1 PSMC2 PAMR1 SETSIP OLA1 SCRG1 KTN1 PDGFC PRG4 CLU TAX1BP3 AP2B1 PRSS3 HNRNPK PPP1R14B LAMB2 EPB41L3 NUDC PLAUR CSRP2 ARHGAP1 PSAT1 CD248 CBR1 ENO2 YWHAH PTN CHORDC1 AXL CDV3 ITGA5 LRRC4 FNDC1 PRSS23 FBLN1 RCN3 KRT18 P4HA1 LMAN2 LTBP3 TNXB SEC22B EEF1A1 DLD NOTCH2 PSMD11 QDPR ALDOA RBM8A CD44 CD82 CSRP1 HNRNPA2B1 COL11A1 UCHL3 ILF2 ECM1 COMP GOLM1 IGFBP6 ANGPTL4 SEMA3C EEF1G SERPINF1 GLRX CCL2 EEF1B2 FSCN1 RARS1 CDH2 PSAP XRCC5 S100A4 CHI3L1 ARPC4 LIMA1 GDI1 WNT5A RAN DSG1 RCN1 C4A IL4I1 EIF2S2 PCDH10 UGDH GLOD4 TXNDC5 PLD3 LOXL2 PPA1 RPS10 IGF2R PVR SMS TINAGL1 TES TPM4 TUBB MAPK1 TUBA1A SRPX2 EIF6 GAPDH NIT2 COL5A3 CFD ETF1 PSMB2 ATXN10 PDLIM1 LTA4H HAPLN3 IGFBP7 GNB2 PPP1R18 SHROOM3 COL1A1 PARVA S100A10 HNRNPU PDIA4 SERPINE2 THBS3 STMN1 PDIA3 NARS1 AEBP1 RAD23B IDH1 NAMPT TUBB4B ACTG1 CD59 FKBP4 MRC2 RSF1 PXDN CALD1 DDX1 TF AK2 DYNLRB1 CCT7 AP2M1 CROCC VPS26A ANP32A FDPS B4GALT1 CTNNB1 TXNDC17 PROCR MYH9 SSC5D ADAM9 LAMA5 AK1 HMGB1 PLIN3 ATP6AP2 RPL27 SKP1 CARS1 PFN1 RACK1 RPL23A PSMD6 DBN1 GRN PAICS FUBP1 TYMP PRDX5 OPTN MAP1B NT5E IGLL5 SAFB LAMC1 PSMD4 GPI HARS1 BPNT1 ALDOB CRK EDF1 PDCD1LG2 PPP2CA SECTM1 EXT2 MAMDC2 VASN DSC3 NEGR1 AARS1 HSPB1 ACTC1 UBA1 LAMB1 BOLA2 C11orf68 RNH1 MT1E MYL3 VCP PCBP2 NME2 NEXN PFDN2 NES EDIL3 HMGN1 RPS9 CFB FKBP1A CRLF1 TPM3 COL6A1 FAM20A PTPA PSMA1 PLAU EIF4B SUGT1 PSMB8 NAP1L1 COL3A1 EIF3M MARCKSL1 CLSTN2 PSMB3 PPP2R1A OLFML3 IL18BP XPNPEP1 CTHRC1 CTSB PTBP1 SEMA7A ELOC HAPLN1 ACP1 PPP1CA PLOD2 USO1 TUBB2A NUCB1 CBX3 TUBB8 TIMP1 XIRP1 PSMA6 SSBP1 ERH OGFR DCN RPLP0 EPRS1 CNBP SERBP1 DYNC1H1 LMNB2 HSBP1 EHD4 C1QBP COL1A2 SFRP1 RPLP2 PLEC CD14 CD81 MYL6 ALCAM CCDC50 PNP LUM PSMD12 CAND1 RPS4X ADH5 FN1 TRIM21 COPE VCAM1 CORO1B RPL27A XRCC6 EIF3B PGD PA2G4 RBBP4 DSG2 EFHD2 ICAM1 PITPNA ACTR3 MACF1 STX7 NID1 PAPPA TNPO1 KLC1 MYOF PCOLCE ADAMTSL1 PTGES3 RANBP1 S100A16 DUT CDH13 PTK7 RPS5 RAB1A GSR LDHA CYTL1 SERPINB7 PRDX1 PLAT ELAVL1 GDF6 CTSC TIGAR CKB CPA4 PRMT1 SRP9 CAPN1 PCBP1 PDCD5 KLK10 CAPZB SRGN DYNLL1 IQGAP1 SPTBN1 YBX1 EFEMP1 RHOBTB3 IGF2 MYH10 SRPX MANF CORO1C IGFBP5 TXN HSPH1 CYCS ARPC2 NEDD8 FLNA SLIT2 MAT2A MDH1 COPS3 HSPA9 HMGA1 ARF4 NNMT HNRNPM ARPC3 CFI NUCB2 CNN2 PRELP HTRA1 GSTO1 SDCBP THY1 COPB2 UBE2V2 USP14 CYTH4 PRNP OLFML2B MVP SRSF4 THBS1 CTSS LIMS1 DENR SPTAN1 PPIL1 GPC6 MARCKS UCHL1 CCT3 SNED1 C2 UGP2 PABPC1 YWHAG PML H3C1 RAP1B PRDX3 NIBAN2 LMNA SFRP4 CCN2 CRIP2 CDH6 TGFB2 HLA-A FAT1 PGK1 RPL11 MYDGF CMPK1 ERO1A DBI HSPE1 MAGOH DSP VCL RPL15 LAMA1 LGMN PSMA5 PCMT1 SERPINB1 QPCT CCT8 SORD ARPC5 HPX TWF2 PAFAH1B1 EIF2S1 LOXL3 TNFAIP6 H1-4 DYNC1I2 BMP1 NUTF2 YWHAZ PUS7 HDGF CTTN PPP2R2A CLTC FAM3C VPS35 RPL10A JUP SOD1 SERPING1 SYNCRIP LDHB COL6A2 UBE2V1 VCAN TTN RPS3 ST3GAL4 HEXB MCAM RPL36 CAMSAP3 CTSZ CAPG RNF213 GOT2 BANF1 HSP90B1 GREM1 SEC23A ACAA2 EIF3I FH PGM2 FERMT2 LGALS1 ESM1 PPIA GBP5 TUBA1B CAVIN1 ANPEP PFKP STC2 COTL1 NOTCH3 H1-5 ILF3 CRABP2 AKR1B1 CNDP2 C1S GMFB FSTL3 H4C1 CXCL11 RAB6A TFPI2 ADSS2 PCNA MMP2 EIF3D ARHGDIA RPS12 TXNRD1 ALYREF PSMD2 FLT1 GLO1 G3BP1 GBP1 LOX CFL1 FKBP3 ACTR1A TRIM28 INS SCUBE3 TALDO1 CYRIB CCT5 PSMD3 TMPO SERPINE1 TGFBI BLVRA XYLT1 VNN1 FKBP10 TARS1 GSTP1 BGN TUBB6 TAGLN RPL14 RPS19 RPS26 DCD H2AC11 MXRA5 NPEPPS HNRNPC CALU PTGFRN RPS13 MX1 FHL1 NPM1 ATP6V1B2 GBA1 PGAM1 AMIGO2 CAPZA2 CCT2 CSPG4 DCTN2 TXNL1 ATP6AP1 EIF5A NTM RPS28 TNC PTPRK ADM CTSA YWHAQ FSTL1 CAPRIN1 SUMO3 SH3BGRL3 PSME1 POLR2H TUBB3 CPE SHMT2 GNG12 RAB2A CXCL5 PYGB GSS EMILIN1 NME1 EFEMP2 IFIT1 CX3CL1 PSMB7 CTSD CDH11 TFPI FBLN2 CXCL12 ITM2B PSMB6 LGALS9 STAT1 PFN2 TPM1 CNTRL CLSTN1 YBX3 SH3BGRL TWF1 EXT1 ACO2 NPTX1 RPL7 LAMA4 COL2A1 PSMC6 PARK7 SHISA5 EIF4EBP1 CNN3 BSG H2BC13 UBE2K PCOLCE2 RARRES2 INHBA PSMB1 RUVBL2 PLS3 MASP1 HSPG2 MFAP5 TP53I3 RPS15A NID2 DAG1 IL6 ENPP2 RBMX FBN1 TGFB1 COL18A1 VAPA RBP4 FST ACTR2 CXCL1 EEF2 AKR1A1 SEC13 PKM SDC4 RPS25 RPS27A EIF3L COL7A1 COPZ1 PEA15 PCDH7 FLNC CLIC1 STX12 PEBP1 PRKDC PSMD14 RPS17 EIF4A1 ARPC1B IPO7 ATP5F1B EIF3C AKAP12 MDK ACAN SLTM ITGB1 OLFML1 SERPINB6 CD99 TMSB10 MYL12B SIL1 WARS1 PRRC2B CSE1L ISG15 RPLP1 SUB1 HSP90AA1 COL5A2 OTUB1 NSFL1C TNFRSF11B PSMB5 STMN2 RPSA ACLY USP5 PHPT1 CSTB FHL2 TPD52L2 NRP2 HGS HSPA1A PCBD1 PREP PDIA6 FBN2 NQO1 JPT1 CTNNA1 HEXA APOC3 COL4A2 RPL18 LRP1 MTPN CLTB TIMP2 EIF3A COL6A3 RTN4 CPQ PRKCSH RANGAP1 KPNB1 SELENBP1 KATNAL2 VMO1 UROD CXCL6 VIM TAGLN2 FLII CKAP4 APP ABRACL PPIC MAN1A1 KARS1 C1R CCDC80 DKK1 HLA-G ENO1 PSMA2 GREB1L LAMC2 ITGBL1 PI16 SGTA SLC3A2 RPS11 HMGB2 UFM1 ATP6V1A MAPRE1 GALNT1 TNIP3 FAU PSME2 LTBP1 NHERF2 APOB CLTA RNASE4 CCT4 CLEC3B PRDX6 NAGK XPO1 QSOX1 RPL4 SMOC1 THBS2 ANXA5 RANBP17 PSMA7 SSB HSP90AB1 DDX39B PEPD VEGFC REXO2 RPL6 COL15A1 SARNP CDC42 RPL13 COL12A1 ADAM10 SRP14 DSTN PDCD6IP SLC1A5 COL26A1 EEA1 P4HB NUCKS1 NASP GLRX3 HSPA8 RPS16 CES4A POLQ PREX1 CALR MANBA MXRA8 TBCA PGM1 NRP1 MFGE8 RPL3 LASP1 ISLR IFIT2 FLNB RDX UBE2D3 RPL19 CAST AHSA1 KPNA4 SUMO1 CCT6A COL4A1 SEC31A RPS7 RPS20 SERPINH1 DDAH2 CTSL PPP1R7 PTPN12 PDLIM7 GAS6 GOT1 HPRT1 PRPF19 RPS6 SRSF2 ATOX1 CFH ITIH4 CDC37 S100A11 PPP1R12A COPA NECTIN2 SDC1 OAF IPO5 HEBP2 ACTN4 NRDC MIF NUCLEOLIN MAP2K1 MMP9 ACTN1 CAP1 PSMA3 FASN BCAP31 DPP3 PSMB10 RPL30 HP SPON2 HNRNPD NONO MAP4 RPS27 RPL5 PHGDH DPYSL2 LRRC15 ARF3 CHID1
